Paper: PMC8317513
Source: Rummagene, which extracts columns of genes from supplementary tables. Genes are given as human symbols even where the study used another organism, and not in the table's order.

Column: jcav12p5345.nxml--Unnamed_1
Caption: normal tissue from four CRC patients. Hierarchical clustering revealed significantly differentially expressed mRNAs (Fig. **1**)  The top 10 upregulated and downregulated mRNAs from the RNA-seqESM1FOXQ1TPM4TescalcinPRD13MMP28ADCY9P2RY13EMC1FZD3TMIGD1GUCA2BFHL1CA1BMP3RERGLXKR4PRIMA1KCNIP4PI16
Genes (18): TMIGD1, BMP3, PI16, FZD3, MMP28, FHL1, EMC1, GUCA2B, P2RY13, XKR4, CA1, ADCY9, PRIMA1, TPM4, RERGL, ESM1, KCNIP4, FOXQ1
